Gene lists read by software from the paper's tables and supplementary files (Rummagene). Names were converted to human gene symbols, whatever the organism studied; row order is not kept.

Genes (598): CD96 BTG1 CALM2 NFIA TCF4 QSOX1 SPARCL1 BEX3 IL2RG IFI6 PDZK1IP1 STOM YBX3 FCMR ISG20 SIT1 COL6A3 FYB1 SST HLA-DQB1 ARL6IP1 RPS18 LUM CAVIN3 S100A14 UCP2 C12orf75 PHLDA2 CTSW LTB CLDN18 HSP90B1 GMFG CD320 CCN1 ACTN4 NDRG1 MUC1 FXYD2 SCTR FTL CSTB TPM1 AIF1 ADIRF RPS2 RNASE1 CD247 C19orf33 INSR UBC CTRC TM4SF1 ICAM3 EVL C3 SERPINE1 MGST3 CXCL1 ENG RPS23 C1R MMP14 CD7 SMIM22 CLDN10 RPS27A RPS27 PHLDA1 PCOLCE KLRB1 FOS CLPS MMP7 NUPR1 ALDH1A1 RPL39 JUND CD59 COL18A1 SFRP4 YWHAE SELENOM TXN SELL IL32 IGFBP3 RPL15 GRN RGS1 RTN4 S100A13 NBEAL1 IFITM3 ARHGAP29 CAV1 CTRB1 PLAC9 FABP4 CELA3B LDHB RPLP1 CLDN7 AGR2 MT1M CD52 HTRA1 NQO1 TSPO TCEAL4 LEFTY1 FCGRT HES4 MUC6 SOD3 RPL18 CTSL NFIC RPS15A FSTL1 ELOB TFF1 LGALS3BP C1QC LIFR PDK4 RPS4X CELF2 SYCN C1QB RAB13 S100A16 SGK1 SELENOP PNLIP CD3E GNG5 SLPI BIN2 GMNN CA2 PDLIM1 ACAP1 CCND1 TNFAIP8 TIMP2 EGFL7 PPDPF WWTR1 ADAMTS1 APOE TBC1D10C RPS5 TNFRSF18 HLA-C SPTBN1 NNMT CLDN3 SELENOW RPS4Y1 ID3 CTRB2 TMEM176B PERP C11orf96 RPL11 SPOCK2 FBLN1 RGCC LCP1 RAMP3 RPS12 COL6A2 IGFBP7 RAC2 MT1E ITGB1 SOX4 CD37 GADD45B NBL1 HSBP1 EGR1 ATP1B1 GPX1 MMP2 MT-ND1 COL1A1 LSR CXCL14 SERPINA5 RPS27L CD3G ISYNA1 HCST S100A9 C1QA AEBP1 GPSM3 PSAP EPHX1 SOCS3 SERPING1 ANXA2 CDKN1A HLA-DQA1 TFPI MFAP4 IRF8 ID4 RPL31 TAGLN BGN S100A4 RPS3A STK4 CLEC14A TRAF3IP3 EPCAM SPINK1 DYNLRB1 RPL27 MT1G NR2F2 CYTIP SFRP5 DEPP1 CTHRC1 BRI3 CELA3A PLPP1 PRSS1 CFTR SLCO2A1 CLDN4 PPIC CTNNA1 LGALS4 PLS3 HSPA1A GPX2 APLP2 RAMP2 ELF3 GPR171 CPA1 LAPTM5 AQP1 ACKR1 NECTIN2 RGS5 CD63 TFF3 RPS20 IGFBP5 WFDC2 RBP1 C7 CTSE SAT1 RHOB EMP1 RHOH RPL35A STK17A CD48 FABP5 RCSD1 PLAT ACTN1 ARHGDIB CXCL2 TFF2 RPL32 COL3A1 RPS6 RPSA CORO1A RPL13 EIF1AY GZMB ITM2B CYSTM1 PIGR SLA CNN3 NFIB REG1A RPS3 IFI27 FN1 MTUS1 TCL1A RPL28 PMEPA1 IL7R LGALS1 EEF1B2 SPARC RDX CD53 FCER1G GPNMB CD2 ID1 MMP11 INS PLPP3 CD151 LCK CD79B CYB5A TCIM LY86 S100A8 AGR3 BANK1 REG3A MAL2 NDUFC1 CD81 JUN CD69 CTNNB1 MCL1 IGFBP2 GZMA IKZF1 SOD2 RCAN1 RPL21 PPP1R1B CTTN CALD1 IER3 LAPTM4A ACTA2 GZMH TIMP3 NPC2 HSPB1 DYNLL1 RPS10 COL1A2 PRDX1 CTSD RAC1 MAP1B H2AJ SLC4A4 MYL9 COL15A1 MFGE8 HNMT DAB2 HCFC1R1 GATM CCN2 AMBP MT1X PRF1 NAMPT TUBB4B CAVIN2 CXCL8 COTL1 CD3D CPE LYZ CCDC80 LGALS3 TMEM59 SERPINH1 JCHAIN CD27 COXFA4L2 TINAGL1 POMP RPS29 CAMK2N1 CEACAM6 IGFBP4 PEBP1 CD79A PPY FOSB RNASE6 SORBS2 CTNND1 DUSP1 TNFRSF1A PHGR1 FCRLA ERRFI1 SFRP2 LCN2 RPL17 HLA-DPB1 DCN NPDC1 RPL3 VPREB3 PRSS23 HES1 CST3 APOD CEBPB CLU POLR2L CCL5 PIK3IP1 ZFP36 HSPG2 RPS21 NR4A1 YWHAH CEL PRSS3 GP2 SH3YL1 RPL13A RPS19 PABPC1 TNFRSF12A S100A10 RPS8 BCAM RPLP2 GPX3 NCF1 EPAS1 TPM2 MGST2 CRIP2 TSC22D1 MS4A1 CCL2 RPL4 RPS14 TXNIP EEF1A1 CLDN5 A2M ASPN JUNB BEX1 VMP1 ETS2 HSP90AA1 PTPRC THBS1 RPL30 PLVAP SPATS2L GAS6 TYROBP COX7A1 COL6A1 PTPRCAP SPRY1 KRT19 TNFRSF4 ISG15 EMP2 CCR7 TACSTD2 VWF S100A6 RPL19 CSRP2 SLC3A1 FILIP1L PRDX5 KRT7 OLFM4 NHERF2 CFD CD9 REG1B RPL7 CITED4 H1-0 NKG7 GNG11 PTGDS RPL34 RPS13 DEFB1 CAVIN1 RPL41 RPL10 PTMS EEF2 RHOC SDC4 TMEM176A SPINT2 DSTN SERPINF1 HEG1 RPL10A COXFA4L3 FTH1 AMY2A TIMP1 RARRES2 CD36 POSTN LIMD2 C1S VCAN HSPA1B CD74 TCEAL9 VIM LSP1 GLUL CTSB GZMK CFH TPM4 CPA2 DST APP RAMP1 CCL19 SERPINA1 FXYD3 RPL18A CA4 RPL6 TMEM88 GSTP1 CEBPD FKBP2 UQCRQ CPB1 PDGFRB HLA-DRA CD19 LEPROT SOX9 PLA2G1B KLF6 PLAAT4 STC1 REG4 KRT8 MT1A EVI2B SMIM14 APOLD1 ANXA4 CXCR4 CST7 TSPAN8 RPL23A IGLL5 CELA2A GSN TGFBR2 TUBA1B KRT18 THY1 SDCBP STK17B CAV2 PLSCR1 RPL27A LHFPL6 TACC1 MDK ATP1A1 RPS25 RRBP1 MGP HYAL2 LMNA ZFP36L2 COL5A2 RBP7 GNAS PPP1R14A S100P MT1F TSC22D3 COL4A1 SPP1 AMY2B TIGIT SOCS1 S100A11 AHNAK ANXA5 TM4SF4 MT2A COL4A2 APOC1
Column: mmc5.xlsx-CD8TexRGs_607-Gene

Paper: PMC13788555
